Source: Rummagene, which extracts columns of genes from supplementary tables. Genes are given as human symbols even where the study used another organism, and not in the table's order.

Genes (5): RBM20 LMNA TNNT2 TTN FLNC
Column: v1.xml-Table_3-Adjudication

Paper: PMC8070981
